Source: Rummagene, which extracts columns of genes from supplementary tables. Genes are given as human symbols even where the study used another organism, and not in the table's order.

Genes (5): SOD2, MMP9, MMP12, SOD1, ADAM33
Column: 40246_2025_Article_821.nxml-Table_1-Gene

Paper: PMC12487100
